Source: Rummagene, which extracts columns of genes from supplementary tables. Genes are given as human symbols even where the study used another organism, and not in the table's order.

Genes (9): DNM1L, DNM2, FIS1, MFF, MFN1, MFN2, MIEF1, MIEF2, OPA1
Column: supp_gr.263814.120_Supplemental_Material_.docx-2-Protein
Caption: Supplemental Material

Paper: PMC7849412
